Paper: PMC9585083
Source: Rummagene, which extracts columns of genes from supplementary tables. Genes are given as human symbols even where the study used another organism, and not in the table's order.

Column: 41467_2022_33739_MOESM6_ESM.xlsx-Sheet1-Supplementary_Data3_List_of_NOTCH1_upregulated_proteins_Referred_to_Figure_5a
Caption: which allows for the quantitative comparison between replicates and conditions. Total proteomic investigation of **3**  Supplementary Data 3
Genes (99): AAK1 ABCB11 ABHD6 ABI3 ADAM19 ADAM28 ALKBH7 ATP2B4 BCAS1 C1GALT1 CCDC134 CD27 CD274 CD300A CD38 CDKN2A CEND1 CLEC17A CMBL COPS9 CPD CPPED1 CR1 CYRIA DAPK2 DNAJC1 DNAJC3 DTX1 DUSP16 EPB42 ESAM FGD2 FGR FTL FUT7 GATM GCSAM GDPD1 GLDC GLUL GNB4 GRAP GYG1 GZMB HK2 HMCES HMGN5 HPGD IGLL5 IKBIP IL2RB KIF13B MALT1 MAML1 MEST MGAT5 MX1 NARF NEU1 NOTCH1 PALM2AKAP2 PIK3R5 PLS1 POLR3G POMP PRELID1 PRMT2IP PSMB5 RGS3 RNF213 RUNX2 SCYL3 SEMA7A SH2B2 SIAE SLC19A1 SLC1A2 SLC1A4 SLC27A2 SLC7A11 SMPDL3B SPATA17 SPTY2D1 SRXN1 SSR2 STAT1 TESC TIMM17A TIMM8B TMEM273 TMX2 TNFRSF8 TRAM2 TTC39B TXNDC15 UBE2J2 WFS1 WNT5B ZFP92

Column: 41467_2022_33739_MOESM8_ESM.xlsx-Fig3a-sample
Genes (950): A1CF A2M A4GALT ABCA6 ABCA9 ABCB1 ABCB4 ABCG1 ABHD6 ABI3 ABI3BP ABRA ACHE ACKR2 ACKR3 ACKR4 ACMSD ACOT4 ACOXL ACTG2 ACY3 ADA2 ADAM21 ADAMTS16 ADAMTS7 ADAP1 ADARB2 ADCY1 ADGRE2 ADGRE3 ADHFE1 ADM ADORA2B AFF2 AHNAK AHRR AICDA AIFM3 AKAP5 ALAS2 ALDH3B1 ALDH4A1 ALDOB ALKBH2 ALOX5 ALOX5AP ALPK2 AMELX ANGPT2 ANK1 ANKRD33B ANKRD35 ANKS1B ANPEP AOAH APOD ARAP2 ARHGAP23 ARHGEF4 ARHGEF40 ASAP2 ASCL1 ASMT ASPH ASPN ATP1A1 ATP1A4 ATP6V0A4 ATP6V1C2 ATP7B ATXN7L1 AUTS2 B3GALNT1 B3GNT7 B4GALNT3 BACE2 BACH1 BATF2 BBC3 BCAR3 BCAS1 BCL2L10 BCL2L14 BHLHE41 BHMT BIK BLNK BNIP5 BOC BRF2 BSN BTN1A1 C14orf132 C15orf62 C1orf162 C2orf72 C3 C3orf52 C5AR1 C9orf152 CA2 CA5A CABP4 CACNA1A CACNG8 CADM1 CAGE1 CAMK1 CAMK2B CAMP CAPG CAPN12 CAPN5 CARNS1 CASP10 CASQ1 CAV1 CCDC102A CCDC107 CCDC110 CCDC141 CCDC144A CCDC154 CCDC170 CCDC28B CCDC80 CCDC83 CCDC9B CCL1 CCL17 CCL22 CCL25 CCNA1 CCNB3 CCR4 CD1C CD200 CD24 CD247 CD248 CD27 CD28 CD300A CD38 CD3E CD52 CD69 CD74 CD82 CD83 CD9 CDH1 CDH17 CDH23 CDKL2 CDKN2A CDRT4 CEACAM19 CERCAM CETP CFAP91 CFAP97D2 CFP CHAD CHAT CHDH CHI3L2 CHRM5 CHST12 CIB2 CIITA CIMAP3 CITED4 CLCF1 CLEC9A CLIP2 CLSTN2 CLU CMTM1 CNIH2 CNKSR1 CNKSR3 CNTNAP1 COL15A1 COL4A3 COL9A2 COQ2 CORO1B CPA4 CPD CPLX2 CPPED1 CPXM1 CR1 CR2 CRACD CREB3L1 CRIP2 CRTAP CRYBB1 CRYBG2 CRYM CSF1 CSTA CTCFL CTLA4 CTTN CX3CL1 CXCL13 CXCL16 CXCL9 CXCR3 CYBB CYP1B1 CYP24A1 CYP4F3 CYRIA CYS1 CYSLTR1 DACT1 DAPK2 DAZL DBNDD1 DDAH2 DDI1 DDR1 DEF8 DENND5A DGKG DGKI DHDH DHRS2 DISC1 DKKL1 DLAT DLGAP1 DLGAP3 DLL1 DNAH7 DNAH8 DNAJC5B DNALI1 DNASE1L2 DNASE1L3 DNASE2 DOCK5 DOK4 DOP1B DPEP2 DSCAML1 DST DTX1 DTX4 DUSP16 DYNLRB2 EEF1AKMT4 EEPD1 EFNA1 EFR3B EGR2 EIF4E3 ELMOD1 ELOVL2 ENDOU ENOX1 ENOX2 ENPP3 ENTPD1 ENTREP2 EOMES EPB41L3 EPHB1 EPHX1 EPPK1 ERC2 ERCC6L2 ERICH3 ERICH6 ERVH48-1 ESPNL ETV4 EVI2A EXD1 EXPH5 EXTL2 F2RL2 F2RL3 F5 FAM222A FAM227A FAM229A FAM234A FAM240C FAM81B FAM90A1 FBXL16 FBXO16 FCGR3A FCRL3 FCRL4 FER1L6 FFAR1 FGD2 FGD5 FGF2 FGL2 FGR FILIP1 FJX1 FKBP10 FLNA FLT1 FLT3 FLT3LG FMO2 FMO3 FMOD FN3K FRMD3 FRMD7 FRMPD2 FRMPD3 FSCN1 FSTL3 FUT7 FYN GAL GAPDHS GATM GBP6 GCHFR GCM1 GCNT1 GCNT2 GCSAM GDPD3 GDPD5 GEM GFRA2 GIMAP4 GIMAP6 GIPR GJA1 GJA9 GJB2 GLUD2 GLUL GLYATL2 GNAO1 GNAZ GNG8 GNGT2 GNLY GP5 GPBAR1 GPD1 GPER1 GPNMB GPR15 GPR150 GPR161 GPR18 GPR22 GPR55 GPR61 GPR63 GPRC5B GPX3 GRAPL GREB1 GRHL3 GRIK3 GRIK4 GRIP1 GUCA1A GVQW3 GZMB H4C6 HCAR1 HCN2 HEATR9 HECW2 HES1 HES4 HES5 HEY1 HEY2 HIC1 HLA-DMA HLA-DMB HLA-DOA HLA-DOB HLA-DPA1 HLA-DPB1 HLA-DQA1 HLA-DQA2 HLA-DQB1 HLA-DQB2 HLA-DRA HLA-DRB1 HLA-DRB5 HMCES HMCN1 HPGD HPGDS HRK HS3ST3B1 HSD11B1 HSD3B7 HSPB7 HTR3A HTR6 HTR7 HTRA3 HYAL1 HYAL3 ICA1 ICOS ICOSLG ID2 IDO1 IER3 IFNG IFNGR1 IFNK IFNLR1 IGF1 IGF2BP1 IL12RB2 IL13RA1 IL15 IL17RC IL17RE IL17REL IL18R1 IL18RAP IL19 IL1A IL1R1 IL1R2 IL1RAP IL20RB IL23R IL40 IL4I1 IL5RA IL9R INPP4A INSM1 INTU IQCN IRAK3 IRF8 ISG20 ISL2 ITGA1 ITGA11 ITGAM ITGAV IZUMO4 JAML JCHAIN JPH1 JPH4 KALRN KANK2 KCNH3 KCNMB2 KCNN1 KCTD12 KCTD16 KCTD19 KIAA1549L KIF13A KIF26B KIF6 KISS1R KLF2 KLF8 KLHDC8B KLHDC9 KLHL10 KLHL31 KLK1 KLK4 KLRD1 KPTN L1CAM LAMP3 LARGE2 LAT LBH LCA5L LCK LCTL LDB3 LDLR LDLRAD4 LDLRAP1 LGALS14 LGALS2 LGALS4 LGMN LGR4 LHX2 LHX6 LIMA1 LIMS2 LIPG LMNA LMO2 LMOD2 LMTK1 LOC102723996 LOC124903372 LOC124906010 LONRF2 LPAR4 LRIT3 LRP4 LRRC25 LRRC3 LRRK2 LRTM3 LY86 LY9 LYL1 MAB21L2 MACC1 MAGEE1 MAL MALT1 MAML3 MAMLD1 MAMSTR MAP2K6 MAPK8 MATN2 MED12L MELTF MEST METRN METTL24 MFAP3L MFN1 MGAT3 MGAT4A MID1 MINDY4 MISO1 MMP14 MMP20 MOB3B MPP7 MRO MROH9 MS4A14 MS4A4A MS4A7 MSRB1 MSRB3 MST1R MTRF1L MTSS1 MTUS1 MUC4 MX1 MX2 MXRA8 MYBPC2 MYCL MYH6 MYO15B MYO1C MYO1E MYO7B MYOF MYT1L N4BP3 NABP1 NAV2 NCALD NCAN NCR2 NDUFA7 NECTIN1 NEIL1 NEK10 NEK6 NEXN NFIX NHERF2 NHLRC1 NHSL2 NIBAN2 NIBAN3 NIM1K NIPAL4 NKG7 NLRC5 NMB NOTCH1 NPBWR2 NPFFR1 NPIPB8 NPTX1 NR4A2 NRARP NRXN3 NT5E NTN1 NUDT10 NUDT11 NWD1 NXPH4 OAF ODC1 OGG1 OLFML1 OLFML2A OPRL1 OR13A1 OR2B6 OSBPL10 OSBPL6 OTUD7A OVOL2 OVOL3 OXER1 P2RY11 P2RY2 P2RY8 P3H3 P4HA2 P4HA3 PACSIN1 PCDHGB2 PCDHGB7 PCLO PDE4A PDGFD PECAM1 PERM1 PERP PGAP1 PHOSPHO1 PIGR PITPNC1 PLA2G10 PLA2G2D PLAC8 PLAC9 PLAU PLAUR PLD5 PLEC PLEKHA6 PLEKHA7 PLEKHH3 PLGLB1 PLIN1 PLSCR1 PPM1H PPP1R14C PPP1R36 PPP4R4 PRB1 PRF1 PRICKLE1 PRKAG2 PRR5 PRR5L PSAT1 PSTPIP1 PTGES3L PTGIR PTK6 PTP4A1 PTP4A3 PTPN21 PTPRR PTX3 PWWP2B PXN QPCT RAB13 RAB27B RAB38 RAB39A RADIL RAPGEF4 RARA RASGEF1B RASL11B RBM11 RBMS1 RCBTB2 REEP1 REEP2 RFK RFLNB RFX4 RGCC RGS1 RGS13 RGS2 RGS3 RGS6 RGSL1 RHBDF1 RHCE RHEBL1 RHOV RHPN2 RIBC1 RILPL2 RMI2 RNASE6 RNF39 RPRD1A RRAD RRAGD RSPH4A RTKN RUNDC3A RUNX1 RUNX2 S100A10 S100A13 S100A14 SALL2 SAMD12 SAMD14 SAMD3 SAMD4A SAPCD1 SATB1 SCAND3 SCARA5 SCARF1 SCART1 SCGB3A2 SCIMP SCN1B SCN2A SCN4A SDC3 SDC4 SELENON SEMA4A SEMA6C SEMA7A SERINC2 SERPINF2 SFTPB SGCA SGK2 SGMS2 SH3TC1 SHANK2 SHF SHISA3 SIAH2 SIDT1 SIGLEC10 SIGLEC6 SIPA1L2 SIRPB1 SIRPG SLC12A1 SLC12A3 SLC15A2 SLC16A5 SLC24A5 SLC25A27 SLC25A34 SLC25A52 SLC26A4 SLC27A2 SLC2A4RG SLC2A9 SLC34A1 SLC35G1 SLC47A1 SLC5A10 SLC6A12 SLC75A1 SLC7A11 SLC7A14 SLC9A2 SLCO5A1 SMIM14 SMIM3 SNX21 SNX30 SOCS2 SORL1 SORT1 SOX4 SOX5 SPAG6 SPARC SPATC1 SPHK1 SPIC SPMIP3 SPNS2 SPRED2 SPTB SPTLC3 SRRM5 SSH1 SSH2 SSPN ST3GAL1 STAT4 STEAP1B STMN3 STOM STPG2 SUGCT SUSD5 SV2A SYDE2 SYNGR1 SYNPO SYT12 SYT16 SYT17 SYTL2 SYTL3 TAF7L TAGAP TAGLN TAMALIN TAS2R10 TAS2R7 TCEAL9 TCF7 TCF7L2 TCL1A TCTN1 TEAD2 TEN1 TENM4 TESC TEX12 TEX48 TEX52 TG TGFB1I1 TGFBI TGM2 TGM5 THAP9 THEMIS2 THSD1 THSD4 TIMD4 TIMP1 TK2 TLDC2 TLR10 TLR4 TMEM108 TMEM120A TMEM131L TMEM134 TMEM178B TMEM240 TMEM255A TMEM269 TMEM273 TMEM37 TMEM45B TMEM52 TMEM71 TMEM86A TMPRSS3 TMT1A TNC TNFAIP6 TNFRSF11A TNFSF15 TNIP3 TNNC2 TNNI2 TNR TOMM20L TOP3B TOX TP53INP2 TPH2 TPRG1 TRANK1 TRAPPC5 TREM1 TREML1 TREML4 TRHR TRIB2 TRIM36 TRIM7 TRIM9 TRPM2 TRPV3 TSGA13 TSPAN11 TSPAN12 TSPAN2 TSPAN4 TTC39B TTLL13 TUBA8 TVP23A UBE2L5 UCN UHRF2 UNC79 UPB1 UPK3A USH2A USP18 USP43 UST UTS2B VCAM1 VPS37B VSIG1 VSIG10L WDR31 WFDC2 WFS1 WNK2 XBP1 XK XKR9 YJEFN3 ZAR1 ZBP1 ZBTB22 ZDHHC14 ZFHX3 ZFP92 ZNF219 ZNF23 ZNF365 ZNF565 ZNF589 ZNF860

Column: 41467_2022_33739_MOESM8_ESM.xlsx-Fig6d-Unnamed_0
Genes (71): ABI3 ALDH4A1 ALOX5AP ATP9A BMP2K CCDC88A CD1C CD300A CD38 CIITA CLCN3 COQ2 DNASE1L3 DNASE2 FBXO16 FBXO33 FOXP1 GLUL GP5 GZMB HAX1 HECW2 HES1 HES4 HEY1 HEY2 HLA-DRB1 HLA-DRB5 HPSE HS3ST3B1 HTR6 IL12RB2 IL18R1 IL1R1 IL1R2 LGMN LIMS2 LY86 MDFIC MSRB1 MYBPC2 MYO7B NIPAL4 NLRC5 NRARP NUP210 OGG1 P2RY2 PCSK7 PERP PLAC8 PLXDC1 PRR5 PSAT1 RFXAP RGS6 RHOV SLC12A9 SLC3A2 SYT12 SYTL3 TBX19 THEMIS2 TMEM109 TNFAIP8 TPST1 TUBA8 TUBE1 WHR1 XBP1 ZNF672

Column: 41467_2022_33739_MOESM4_ESM.xlsx-up-Supplementary_Data_1_List_of_NOTCH1_DE_genes_Referred_to_Figure_3d
Caption: While NOTCH**1**  Supplementary Data 1
Genes (110): ABCA6 ABHD6 ABI3 AFF2 AHNAK AICDA ALPK2 BBC3 BHLHE41 BNIP5 CAMP CAPG CAV1 CCL22 CCR4 CD24 CD300A CDH1 CDKL2 COQ2 CR1 CR2 CSF1 CXCR3 CYRIA DAPK2 DBNDD1 DEF8 DNASE1L3 DNASE2 DOK4 DTX1 DUSP16 ENOX2 ENTPD1 FCRL3 FGD2 FGF2 FGR FLT1 FYN GATM GNAZ GNGT2 GZMB HES1 HES4 HES5 HEY1 HLA-DMA HLA-DMB HLA-DPB1 HLA-DQA1 HLA-DQB1 HLA-DRB1 HLA-DRB5 HMCES HPGD IFNG IL18R1 IL19 IL1R2 IL1RAP IL40 ITGAM KALRN KANK2 LBH LY86 MALT1 MGAT3 MTSS1 MYO1E NCR2 NEK6 NIBAN3 NOTCH1 NRARP P2RY2 P2RY8 PECAM1 PHOSPHO1 PIGR PLAC8 PLSCR1 PRKAG2 PRR5 PTGIR PTP4A1 RGS6 RHPN2 RUNX2 SIGLEC10 SLC12A3 SLC27A2 SNX30 SSH2 SSPN STAT4 SYT16 SYTL3 TCL1A TESC TMEM255A TMEM273 TNIP3 TRIB2 TTC39B XBP1 ZFP92

Column: 41467_2022_33739_MOESM4_ESM.xlsx-down-Unnamed_0
Caption: While NOTCH**1**  Supplementary Data 1
Genes (37): AFF2 AHNAK AICDA BBC3 BNIP5 CAPG CAV1 CCL22 CCR4 CD24 CXCR3 DBNDD1 DEF8 FGF2 GNAZ HLA-DMA HLA-DMB HLA-DPB1 HLA-DQA1 HLA-DQB1 HLA-DRB1 HLA-DRB5 IL40 ITGAM KANK2 LBH MGAT3 MTSS1 NEK6 NIBAN3 P2RY8 PECAM1 PIGR PTGIR SLC12A3 SNX30 TCL1A
